Paper: PMC8899912
Source: Rummagene, which extracts columns of genes from supplementary tables. Genes are given as human symbols even where the study used another organism, and not in the table's order.

Column: EMMM-14-e14764-s011.xlsx-Prot_associated_with_high_T6_TC-Gene
Caption: were among the top up‐regulated proteins in THEM6‐enriched patient tumours (Fig 4I and Table **EV3**)  Table EV3  Click here for additional data file
Genes (35): SRSF1, BCL2L11, IGFBP2, DVL3, MSH6, CCNB1, TFRC, TP53BP1, YWHAZ, BIRC2, SQSTM1, MSH2, CCNE2, EIF4G1, PECAM1, XRCC5, FASN, BRAF, CHEK2, PIK3CA, SERPINE1, GAB2, ACACA, CTNNA1, EEF2K, XRCC1, PCNA, DIABLO, RPS6, SYK, CCNE1, ASNS, BAP1, RBM15, FOXO3

Column: EMMM-14-e14764-s002.xlsx-22rv1-Gene_names
Caption: the absence of THEM6 (FC = 1.3, P < 0.05, Fig 3B and Table **EV1**)  Table EV1  Click here for additional data file
Genes (267): CSRP2, PALM, MYD88, UTRN, TPPP, FNDC3A, CLIC3, CDK6, ATF3, EPHB3, UTP20, UTS2, KREMEN2, DPYSL3, KMT5B, MEA1, SLFN13, COL14A1, ZFP62, SLFN11, MEMO1, LGALS1, PITPNM2, CALCB, P4HB, HTATIP2, LPGAT1, ARMCX5, DOCK1, HMGCS1, FUOM, PC, GNPTAB, SMPDL3B, PLXDC2, MRFAP1, CRIP1, MANF, S100A11, RHOU, THEM6, NUCB2, ASNS, HERPUD1, MGRN1, NCAM2, SLC38A2, SLC4A2, ERO1B, BCAM, ADD3, XRCC4, CYB5R2, PLP2, P4HA1, PDIA6, NAV1, MSTO1, PLGRKT, S100A13, ABCG2, PDIA4, CADM2, EDEM1, SAMD11, ATP5MC3, NPC2, SLC38A1, LIMCH1, ARHGEF2, PLPP2, H1-3, CYP51A1, HK2, GLRX, SACS, CHMP1B, FOLH1, MED28, RIMS3, CLGN, GSTM3, SLC44A2, ERO1A, LAP3, SEC24D, ALDH6A1, CHMP4A, PLEKHF1, DDB2, ACOT1, NRDC, FDXR, PTGES, KIF5C, SUOX, SQLE, CD2AP, ADK, MOCOS, DPM3, ZNF618, ATAD3B, CD9, PCDH19, GFPT2, ADGRL3, NIPSNAP2, NIBAN1, HBEGF, HSP90B1, EPHA3, SLC3A2, PITPNM1, HSD17B7, MSI1, LBH, CALML4, KAT6B, OAT, GALM, MICAL2, CAB39L, CDKN1A, NIPBL, CEND1, DBNDD1, TPPP3, HPGD, RHOF, CTSB, GULP1, IFT57, SLC7A5, FDFT1, DHCR7, MSMO1, MTURN, SLC16A3, HSPA5, SRSF12, PM20D2, STAT5A, DENND4C, MSN, ALDH4A1, CMBL, NUS1, ABHD3, SV2A, SEPTIN10, GSDMD, FAS, C16orf86, PRDX4, GPT, NDRG1, NACC2, PTK6, ERG28, PRKAA2, VGF, SLC4A7, GIPC3, EPS15, NRP1, TSPYL2, ANOS1, ATP7A, BRF1, TAPT1, CALCA, ACAA1, PTPN6, DNAJC1, ARAP1, PTBP2, COBL, FKBP9, GALNT3, SATB2, DEGS2, ATL1, TMPO, MGST1, AGR2, PLEC, S1PR2, TTC39B, DDIT3, HCCS, MAPRE2, CDK18, DLL1, SYBU, REEP6, TRPM4, PRTFDC1, PIGA, SLC2A1, PDK4, SPICE1, ATAD2B, TNFRSF19, CRACDL, PTK7, COQ10B, NSDHL, SSX2, CSRNP2, ACSL4, PEG10, PLS3, PCYT2, MLLT6, RRM2B, ADGRL2, THSD4, VIL1, CRYM, ANXA6, GRB10, DNAJB11, MTHFD2, IFT54, PFKP, TUBB2B, PPIC, SQOR, CRABP2, PAQR4, WIPI1, ACADS, PNPLA2, TRIM36, ARL3, ARMCX3, BICDL2, IGFBP2, AS3MT, BSG, ATP2B3, CNNM3, SET, WARS1, GNG13, SPAST, GP1BB, OXSR1, PAIP2B, SELENBP1, ERP44, CASZ1, GPT2, ASPH, CRELD2, HIC2, CCDC167, PKN3, ATP2B1, PPP1R1B, FICD, CAPN1, SLC7A11, ST6GAL1, FERMT2, CRABP1

Column: EMMM-14-e14764-s010.xlsx-AI-Gene_names
Caption: highlighted ER perturbation as the main consequence of THEM6 depletion (Fig EV5A and Table **EV4**)  Table EV4  Click here for additional data file
Genes (89): PLA2G2A, LCP1, TMC4, CA8, GDPD1, MME, THEM6, SSBP1, DOCK10, IL1RN, UBA7, ALAD, NUDT9, PDIA3, PSAT1, ADD3, ASNS, SACS, GDAP1, AASS, HSPA5, UGT2B11, IGLL5, DNAJB9, GBP2, STXBP6, CCDC80, UAP1, SYT7, UTRN, LGALS4, DPP7, GTF2IRD1, HSP90B1, RINL, DNAJC3, SIRT1, PIAS1, ELOA, HMGCS2, HIBADH, TLR3, CNTN3, PBK, CRELD1, CHID1, DAB1, ACAD8, BUB1B, SLCO4A1, RASEF, TRAK2, LITAF, IMPA2, CIRBP, PTBP2, CHD2, MACROD1, HSD17B11, ATF6, UGT2B17, ATP2B1, PDIA4, UTS2, NCAM2, SLC1A5, CTSD, GRPEL2, L3HYPDH, CLU, QKI, MIPEP, HYOU1, SDR16C5, GPRC5C, HIC2, TSTD1, PCDH7, ALCAM, UGT2B15, KLF4, VIM, UQCRB, CAPN5, BAX, SLC7A11, DIAPH2, FANCD2, LIMCH1

Column: EMMM-14-e14764-s005.xlsx-IP_T6-Gene_names
Caption: in THEM6‐overexpressing HEK‐293 cells (FC = 10, P < 0.05, Fig EV3E and Table **EV2**)  Table EV2  Click here for additional data file
Genes (147): XXYLT1, TBC1D15, TNPO1, RANBP1, TMX1, PPP6R1, LTN1, PI4KA, SUN2, IPO9, REEP5, ATP2A2, SLC39A7, RABL3, PSMD3, AMFR, TELO2, RCN1, PPP6C, XPO1, VDAC2, TMEM161A, GEMIN4, SPTLC1, GLA, STX18, UBE2G2, CAND2, EI24, IPO5, MAGED1, RBBP7, TECR, ATP5MK, DNAAF5, GPR180, XPO5, MLEC, ESYT2, NUP205, USP9X, PJA2, FDFT1, SRPRB, DNAJA2, SRPRA, VKORC1, KPNB1, CIAO1, STT3B, ALDH3A2, XPO7, CLCC1, FANCD2, CYC1, FKBP8, COQ8B, SCAMP2, DHCR7, TCF25, HEATR1, DDOST, CIP2A, PTRH2, ARMC6, NUP107, CCT6A, RAN, LPCAT1, MMS19, TTI1, HAT1, DCUN1D5, TRAFD1, TMED1, MON2, PPFIBP1, PEX5, FANCI, ATP5MG, CAND1, SCAMP3, STT3A, IPO7, SURF4, NUP133, TM9SF4, USP24, PEX19, SCD, TMEM33, RTN4, EBP, TNPO3, XPO4, CSE1L, BRAT1, GCN1, TBCD, SLC39A14, BZW1, CLN6, RNF126, HOOK3, PPP2R1B, RETREG3, ATXN10, TTC27, OCLN, ACSL3, THEM6, LMAN2, BZW2, UNC45A, FLAD1, ZW10, ZFPL1, TOR3A, RANBP2, HOOK1, RIMOC1, AKAP8L, TSC2, POLE, YWHAQ, FASTKD4, OAT, GANAB, IPO4, COPA, TMEM165, XPOT, TFIP11, TM9SF2, OBSCN, HSPBP1, ATP5PD, TM9SF3, HACD3, GBF1, COMT, IPO8, VDAC1, EMD, YIPF5, QRICH1, FAF2

Column: EMMM-14-e14764-s014.docx-0-Target
Caption: Healthcare, Chicago, IL, USA. Membrane was sequentially probed overnight with primary antibodies (see Table **EV7**)  Table EV7  Click here for additional data file
Genes (11): VCL, AMFR, ATF6, CALR, THEM6, ATF4, SP1, HSPA8, DDIT3, SREBF1, XPO1

Column: EMMM-14-e14764-s006.xlsx-Figure_5b-GENE_NAME
Caption: Source Data for Figure 5  Click here for additional data file
Genes (17): PDIA4, PDIA6, TSPYL2, DDIT3, WIPI1, HERPUD1, EDEM1, P4HB, DNAJB11, HSP90B1, NIBAN1, ERO1A, ERP44, FICD, ASNS, HSPA5, ATF3

Column: EMMM-14-e14764-s006.xlsx-Figure_5e-GENE_NAME
Caption: Source Data for Figure 5  Click here for additional data file
Genes (8): ASNS, ATF6, SLC1A5, SLC7A11, PSAT1, MTHFD2, LGALS4, SLC3A2

Column: EMMM-14-e14764-s016.xlsx-Figure_4a-GENE_NAME
Caption: Source Data for Figure 4  Click here for additional data file
Genes (12): DHCR7, HSD17B7, SQLE, MSMO1, ACAA1, FDFT1, CYP51A1, NPC2, CYB5R2, PRKAA2, HMGCS1, ERG28
